Gene lists read by software from the paper's tables and supplementary files (Rummagene). Names were converted to human gene symbols, whatever the organism studied; row order is not kept.

Genes (6): APC, BRCA1, BRCA2, CDH1, STK11, TP53
Column: v1.xml-Table_1-Gene_Involved

Paper: PMC3595598
